Gene lists read by software from the paper's tables and supplementary files (Rummagene). Names were converted to human gene symbols, whatever the organism studied; row order is not kept.

Genes (12): ALB, APBA1, CBX3, CTNNA1, CTTN, HSPB1, MATR3, MTDH, NUCKS1, SRRM1, TRAFD1, YAP1
Column: v1.xml-Table_3-Gene

Paper: PMC5583035
